Paper: PMC4596693
Gene lists read by software from the paper's tables and supplementary files (Rummagene). Names were converted to human gene symbols, whatever the organism studied; row order is not kept.

Column: pone.0129008.s008.xlsx-S2_Table-Unnamed_2
Caption: identifier PXD000766. For details on the statistical analysis of the data (see S1 and **S2**)  Statistical analysis of differential protein compositions identified in the respective nanoparticles’ coronas by quantitative label-free LC-MS.Data was filtered and counts-based analysis of 167 proteins carried out using R/Bioconductor limma/voom method, as described in material an methods. Comparisons included CSNPs versus plasma (csnp: csnp_vs_plasma), nanomag-D-spio versus plasma (nmag: nmag_vs_plasma), and CSNPs versus nanomag-D-spio (csnp.nmag: csnp_vs_nmag); Interpretation of the results: 1 = increased in comparison, 0 = not significant, -1 decreased in comparison. Threshold for statistical significance was set at q<0.05. Columns: A = log2 overall average of counts, Coef. = log2 fold-change for a comparison, t. = moderated t-statistic value for a comparison, p.value = p-value (limma/eBayes) for a comparison, p.value.adj = multiple testing adjusted p-value for a comparison, F = ANOVA F-statistic for the study, F.p.value = p.value of the F-statistic, F.p.value.adj = adjusted p-value of the F-statistic.(XLSX)  Click here for additional data file
Genes (140): SERPIND1, SERPINA10, AMBP, C4BPA, CLU, PRG4, AHSG, LDHA, HBD, WDR1, GP1BB, KRT10, F2, F11, A2M, PLEK, TPM4, F13A1, PPIA, CP, PPBP, CAPZA2, MPIG6B, SERPINA3, RAB27A, ENO1, H2BC12, PECAM1, CLEC3B, KRT9, C1QC, LTF, HSPA8, GP9, KLKB1, CFH, MED30, HDAC7, HRG, ACTN1, SFN, C1QB, VTN, TUBA1B, PLG, ITGA2B, FGB, FGA, MYL12A, TUBB, MYL6, APOA2, LTBP1, TLN1, STOM, FERMT3, F12, FLNA, CFB, HBB, CAT, YWHAZ, AZU1, MASTL, TF, APCS, RAB10, TTR, C9, KRT1, YWHAE, APOH, PF4, ITIH4, SERPINF1, RAP1B, CFHR1, SLC4A1, TUBB1, OTOF, PFN1, FYN, GNAI2, ALDOA, CAVIN2, SH3BGRL3, APOE, APOB, VCP, SERPING1, C3, FN1, PKM, PHLDA1, ORM1, SLC2A3, SERPINC1, SNAP23, CFL1, APOC3, MSN, APOA1, GC, GSN, ITIH2, VCL, SERPINA1, ITGA6, FBLN1, JCHAIN, MYH9, FGG, ACTB, YWHAB, C1R, ANG, HPX, ALB, RBP4, TPM1, TUBA4A, HP, APOL1, LYZ, S100A8, ITIH1, CD5L, KNG1, PGLYRP2, A1BG, NOL8, VWF, ITGB3, HLA-B, ITGB1, B2M, MMRN1, F5, THBS1, PRKAG2

Column: pone.0129008.s013.xlsx-S7_Table-Unnamed_2
Caption: plasma comparison were visualized as stacked bar plots, using relative abundances of the proteins (S5–**S7**)  KEGG pathway enrichment analysis using the Webgestalt tool.Abbreviations: KEGG = Kyoto Encyclopedia of Genes and Genomes (http://www.genome.jp/kegg/). C = total number of proteins in the category/pathway, O = observed number of proteins in the category/pathway, E = expected number of proteins in the pathway. R = ratio between the expected and observed number of proteins in the category/pathway, rawP = p-value for enrichment calculated using the hyper geometric method, adjP = multiple testing corrected p-value (Benjamini-Hochberg method). Analysis parameters are recorded at the top of the table. For signature-associated genes, see S9 Table.(XLSX)  Click here for additional data file
Genes (32): MYH9, GNAI2, ENO1, FGB, PLG, TLN1, TPM4, FGA, ITGB1, ACTB, LDHA, C4A, MSN, ITGA2B, FGG, C1QC, CFL1, SERPIND1, F2, ITGB3, C1QB, THBS1, GSN, ACTN1, PFN1, PKM, PECAM1, RAP1B, F12, VCL, FLNA, ALDOA

Column: pone.0129008.s013.xlsx-S7_Table-Unnamed_5
Genes (30): ALDOA, C4A, ITGB1, MSN, THBS1, SERPIND1, FLNA, PFN1, CFL1, GSN, TLN1, F2, ENO1, C1QB, F12, ACTN1, LDHA, PLG, C1QC, ACTB, TPM4, FGA, FGB, FGG, ITGA2B, MYH9, VCL, RAP1B, PKM, GNAI2

Column: pone.0129008.s010.xlsx-S4_Table-Unnamed_7
Caption: used for estimation of relative protein abundances (S3 Table), and for the clustering analysis (**S4 Table**)  Cluster analysis of nanoparticle coronas and plasma.Spectral counts (PSMs) were converted to Z-scores in a row-wise manner (columns starting with PSMz), as described in Materials and Methods. Clusters are numbered 1–5 (Cluster.pam). Data were plotted as a heatmap (Fig 4).(XLSX)  Click here for additional data file
Genes (46): C3, ACTB, APOB, VCL, CFHR1, NOL8, FGG, PF4, KNG1, HPX, PPBP, PLEK, FLNA, APOA1, CLU, HP, HBB, FN1, SERPINA1, TF, ANG, CFB, F2, FGB, VTN, TPM4, F12, GP9, FERMT3, MASTL, PLG, GP1BB, THBS1, LTF, ALB, OTOF, FGA, ITGB3, APOE, A2M, HRG, KLKB1, C1QC, TLN1, ITGA2B, HDAC7

Column: pone.0129008.s007.xlsx-S1_Table-Unnamed_7
Caption: On-sample digestion of the nanoparticle-protein corona complexes and subsequent sample preparation is described in **S1**  Spectral counts (PSMs) of all proteins detected in the study.Uniprot = Uniprot accession (used for identification), Accession = Uniprot accession (original from proteomics analysis software), AAs = Number of Amino acids in the protein, MW.kDa. = molecular weight of the protein (calculated), calc.pI = protein isoelectric point (calculated), EntrezID = Entrez Gene identifier, Symbol = Gene Symbol, GeneName = Official gene name.; CSNP = core shell nano particles; Nmag = nanomag-D-spio. Plasma = crude plasma (control). Counts for some proteins from separate isoforms were combined, annotation information for each isoform was then indicated separately (with ///). Includes washed plasma controls for CSNP and nanomag-D-spio particles.(XLSX)  Click here for additional data file
Genes (270): BAZ1A, VWF, OTOF, F11, A2M, JCHAIN, SLC2A3, PCM1, CENPE, APOE, SPG11, COX7A2L, TBC1D8, S100A9, IGFBP4, NOTCH4, KLKB1, CDKN3, PDLIM1, CAPZA2, ADGRB1, SMG1, TMEM120A, MSN, B2M, TRPM4, CFH, ACTBL2, AQR, TUBA1B, ITPR3, C4BPA, C1QB, SULT2B1, TOR3A, TPM4, PRKAG2, HDAC7, KRT1, C1R, GC, PPIA, IGLL5, RBP4, IL16, PLTP, DIAPH3, FGG, TUBB, FCRL3, ITIH4, H3-5, LGALS3BP, SERPINF1, SNAP23, CD36, CEP250, HBD, DIAPH2, KLHL34, SERPINA1, ZNF143, SERPINA5, ORM1, KRT6B, ITIH1, CHDH, GAPDH, ECM1, MPIG6B, PECAM1, REV1, CNTROB, CAVIN2, HRG, STOM, COL27A1, FN1, RAB27A, APOD, RSU1, CSMD2, RSPH3, NOL8, PARPBP, PLEKHG6, F2, TLN1, KNG1, GSN, APOA2, LTBP1, TTR, AHSG, SERPINC1, ALDOA, AMBP, SELENOP, CAT, H2BC12, CAP1, CP, C16orf46, PTCD3, PHLDA1, S100A8, GNB1, TF, TPST1, HTR1B, DHX38, CALR, HLA-B, ACTB, NSL1, POLD1, AZU1, C1QC, CRK, MED30, MYL6, ABCA4, SPATA31A6, THBS1, MFSD2A, ANKRD12, FNIP2, F5, ALDH8A1, LDHA, ITGA6, GP1BB, PRG4, SCGB3A2, CYB5R3, FOXD4, TUBB1, TRMT5, GP9, MOGS, ABCB5, PKM, NEDD9, ACOX3, KRT79, AKAP13, YWHAB, ITGB3, SFN, APOL1, RELA, MMRN1, KRT9, NLRP8, TNFAIP8, HSPA8, GNAZ, ALB, PF4, TDRD7, GPR65, EPX, SLC4A1, CD5L, APRT, DNALI1, TRABD, APP, A1BG, YWHAE, FERMT3, YWHAZ, HBB, IDH2, SYNE1, VTN, FLT4, SH3BGRL3, USP19, LYZ, ITIH2, VCL, RAB3GAP2, APOB, GDI2, ANG, SLC49A4, SAA4, GIGYF2, RAP1B, PIK3C2G, TAGLN2, FBLN1, RAB10, MYL12A, TUBA4A, TMEM37, HPX, CFHR1, OPA1, SPTA1, ENO1, SERPING1, FYN, NCOA2, CFL1, OTOP2, CLU, TRIM11, CLEC3B, MUC16, WDR1, FMNL2, TRIB1, PGM2L1, FHOD3, KRT10, MYH9, SACK1H, APCS, PLG, APOH, LIN9, FGA, GK, TGFBI, SPEG, VCP, ARPP21, ITGA2B, TPR, PGLYRP2, RALY, MASTL, PFN1, MDN1, CFB, TUBA1C, FER, IFT57, C3, C1S, PLEK, COL6A3, CHPF2, GNAI2, NRAP, ACTN1, SERPINA3, AZGP1, ITGB1, FLNA, RAD51B, FGB, F13A1, SERPIND1, LTF, APOC3, KIF16B, PPBP, EMSY, F12, APOA1, THAP8, CD9, C9, CEP76, HP, TPM1, SERPINA10

Column: pone.0129008.s009.xlsx-S3_Table-Unnamed_9
Caption: (see S1 and S2 Tables), the procedures used for estimation of relative protein abundances (**S3 Table**)  Estimated relative quantities for corona proteins identified by LC-MS for CSNP, nanomag-D-spio and for untreated plasma.For details of calculation, refer to Materials and Methods. CSNP = core shell nano particles; Nmag = nanomag-D-spio. Plasma = crude plasma (control).(XLSX)  Click here for additional data file
Genes (68): SERPINA1, PLEK, KNG1, TPST1, TLN1, ANKRD12, FLNA, ACTB, CLU, APOA1, CRK, CEP76, ITGB3, FGA, SULT2B1, RALY, CFHR1, FGG, ITGA2B, TRMT5, TPR, HBB, SCGB3A2, SPG11, HPX, LTF, ACTBL2, ANG, ALB, PPBP, KLHL34, HRG, CFB, TMEM120A, MASTL, USP19, RELA, SYNE1, HDAC7, A2M, FN1, GP1BB, CHDH, VTN, C3, APOE, F12, EPX, KLKB1, TF, C1QC, TPM4, HP, FOXD4, ITPR3, IGLL5, FGB, APOB, F2, VCL, OTOF, PF4, FERMT3, NEDD9, NOL8, THBS1, GP9, PLG
